Paper: PMC6050479
Source: Rummagene, which extracts columns of genes from supplementary tables. Genes are given as human symbols even where the study used another organism, and not in the table's order.

Column: JCMM-22-3941-s002.docx-0-Gene
Caption: of different candidate genes. The primers used for real‐time PCR are listed in Table **S1**  Click here for additional data file
Genes (7): MMP9, MMP13, CALCR, CTSK, IL6, MMP2, TRAP
